Paper: PMC3492354
Gene lists read by software from the paper's tables and supplementary files (Rummagene). Names were converted to human gene symbols, whatever the organism studied; row order is not kept.

Column: pone.0048401.s004.xlsx-Table_S2B-Unnamed_1
Caption: set of 351 genes, being 23 hyperM and 328 hypoM, in NB (Figure 1B, **Table S2A**)  Table S2A: Methylation status of the CpG dinucleotide analyzed to identify NB-specific genes. Table S2B: NB-specific ranked genes. Table S2C: Differentially methylated genes in NB subgroups.(XLSX)  Click here for additional data file
Genes (74): SIGLEC12 FCGR3B DEFB103A SIRPD UBQLN3 GNG12 L2HGDH PLAAT2 CCND1 OR1F1 WFDC9 WFDC10B CARD11 IVL PAMR1 SPRR2E GZMB SLC9C2 KLK9 IL20 FMO3 MUC4 CYP2F1 RASSF1 HLA-DRB5 SLC37A1 WFDC12 OR3A3 CRNN OR1E2 DMKN PAEP CD1D FLG FUT6 ACTC1 P2RY6 RNASE6 CD19 SPRR3 POU2F2 IFNL1 ALOX12B SMCP GJA3 ACER1 GTSF1 PIK3R5 BPIFA3 PI3 KRTAP13-4 HOXD3 BTNL8 KLK6 CCL16 MPP7 EMP1 LCE5A IL17RC MAS1L NLRP6 NPC1L1 CABP5 DNAJC5B SCMH1 P2RX3 GIMAP7 CEACAM7 SAA2 S100A12 CFB LALBA NLRP7 EPS8L1

Column: pone.0048401.s004.xlsx-Table_S2C-Unnamed_1
Genes (102): AGXT ARHGEF5 SPMIP9 NLRP3 CCDC81 CPS1 SLC6A5 ADIPOQ FCN2 TCIRG1 KRT19 WFDC1 SPINK5 SLC4A1 KRT76 KLF1 ANXA8 HIPK4 KRTDAP TRIP6 UROS LAIR2 PRB2 TMEM174 CLDN17 AMPD1 CHRNG DEFB103A ADAMTS13 CMTM5 SULF1 PAX8 OR2H1 GRAP2 MISP CFHR1 PLA2G2F SCN4A CDH16 GML GYPE FGF21 KRT79 CCL2 NHLH1 SERPINB12 LEP EPSTI1 NPSR1 SNTB1 HJV PLA2G2D PRPH CCL1 ACTG1 VRTN BSG POU2F2 RNF186 TMEM144 HRG CELSR3 CDH9 MYF6 TRPV6 LILRB5 PCSK6 PDE6H CRYBB2 FOXN1 KRTAP8-1 CCL20 CHRNA2 TPSB2 CYP3A7 S100A9 NYAP1 LYLDT1 ART1 ANGPT1 CFHR2 AZGP1 PLA2G2A CCR9 TBX19 SPDEF PRRG2 FXYD3 CX3CR1 PLCE1 TPPP2 CLDN16 CD300LF KRT82 ITPRIP SLC17A6 NHERF4 PCDHGB4 NECTIN4 RIPPLY3 FERD3L SMIM43

Column: pone.0048401.s005.xlsx-Table_S3A-Unnamed_2
Caption: was available for 13 of 23 hyperM and 136 of 328 hypoM NB-specific genes (**Table S3A**)  Table S3A: Gene expression data from microarrays of NB-specific genes. Table S3B: Gene-ontology terms enrichment for differentially methylated genes. Table S3C: Polycomb Repressive Complex 2 (PCR2) target genes and promoter class distribution of NB-specific genes. Table S3D: Chromosomal distribution of NB-specific genes.(XLSX)  Click here for additional data file
Genes (326): MAS1L DMKN IL1A APOC2 ACOXL OR3A3 IVL IL2 MAP1LC3A LILRB5 ZSCAN10 SULT2B1 CHI3L2 MARCO CDH22 EGF CD300LF MYOM1 PRH2 IFNL1 DEFB103A PI3 SPATS1 WFDC9 GDF11 AZGP1 LAIR1 SCMH1 TBX10 SLC26A3 NLRP6 SCGB2A1 TRAF3IP2 EMP1 LAMP1 GSTA2 C1QA MPP7 SMCP ASZ1 TGM5 CACNG6 PADI1 SIGLEC12 DNAJC5G CLEC4D NHP2 SIGLEC11 KRTAP13-4 GDF9 EPB41L2 MUC17 C6 DEFB129 SYNPO SLC7A7 VANGL1 ZNF19 ABCG5 DNAJC5B TPSG1 CD22 H2BC12L BTNL8 UGT1A1 HNF4A KRTDAP AASS CEACAM5 LAIR2 GPR42 TNFSF14 EFCAB3 APCS FUT6 ALOX12B PADI3 RGS14 MUCL1 UBQLN3 CYP2F1 CD19 RAET1E TRIM43 IMP4 CCDC42 CD163 FMO3 NLRP7 CLDN17 MATN4 ESRRB CCL16 CIMAP1A MYL1 TJP3 MSR1 SLC6A11 IL36B C1orf54 GJA3 FFAR2 CFB FCER1A HPR FCGBP NLRP9 BPIFA3 OR8B8 CRNN SCNN1A IL20 OR5I1 KRT76 FCRLB NLRP3 ACTG2 CIDEB PLA2G2A SIRPD CLIP3 RBBP8NL LYLDT1 DBH SFTA2 MUC4 FFAR1 HOXD3 TIMP4 MUC3B SERPINB8 WFDC10B SPRR3 FXYD4 KRT33B FGF6 MARCHF1 CYP2A13 BTC L2HGDH CD1D THBS4 CST5 CLEC4G GML OR1E2 KRT78 HTR1F CCND1 SAA2 ABO VTCN1 FCGR3B PROK1 KRT26 KRTAP19-5 TPPP2 CLDN16 PLA2G12B C5AR1 CABP5 BRD1 TNFAIP2 RLBP1 HLA-DQB2 KRTAP17-1 S100A12 CD3D RNASE6 PSMF1 PGK2 P2RY6 ARHGEF4 LIPH HK2 STXBP2 WNT8A BTNL9 CCL1 CYP2C9 LZTS1 KCNJ15 KRT6C FUT5 P2RX3 SBSN SCGB1D1 OR7C2 SDR16C5 CYP2A6 TNNT2 SPRR2E CYP19A1 C6orf15 GATM HEATR9 LSP1 ADAM30 PPBP GIMAP7 GPR18 EML2 MT1A CYP3A5 EPS8L1 SLC9C2 GZMK ART1 CIMAP1D OR7A17 HLA-DRB5 GCK SCN4A PPP1R16A SPTLC3 IRF6 HIPK4 TKTL2 CEACAM6 BLZF1 NOS2 PCDHA13 THPO PAMR1 PATE1 TBC1D3C TOP1MT ARHGAP30 KRT83 CYP2A7 IL17RC PAX8 BTN1A1 CYP4F12 GTSF1 PRB2 OR3A1 KRTAP13-3 KRTAP8-1 LCE5A NELFE GZMB SLC34A3 SLC36A3 BPIFB6 OBP2A NECTIN4 CETN1 ALPP KIR3DL1 TSKS AGXT IQCF1 IFNA14 FCN2 PLA2G2D OR7C1 ACTC1 EFCC1 GNG12 KRT73 INPP5D NPC1L1 PRAMEF1 ITLN2 MS4A10 FLG BTBD2 PIK3R5 DDC WFDC12 CEACAM7 LALBA LAMC2 SLC37A1 PLCE1 TBC1D3 FBP1 KRT27 KLK4 PRLH PSG3 PLA2G2F NID1 NUCLEOLIN KIR2DL1 HECW1 FCRL5 DCANP1 SKAP1 ACER1 MUC5B KLF1 IYD CYP3A43 KLK9 MS4A5 OR1F1 BPIFB2 MFAP5 ATP1A4 PAEP LCK CCDC60 CAPG ZNF683 PLA2R1 ALPG MMP3 ARHGEF16 S100A9 FOXN1 CRYZ SSUH2 MATK ZNF445 DPPA3 KLK6 SLC22A9 POU2F2 RASSF1 SPATA22 CARD11 HBG1 PLAAT2 GARIN1B
